Gene lists read by software from the paper's tables and supplementary files (Rummagene). Names were converted to human gene symbols, whatever the organism studied; row order is not kept.

Genes (36): ACVR1, AQP4, ATF3, BCL10, BDNF, CASP9, CXCR1, CXCR4, DBI, DUSP6, FAS, GAD1, GADD45A, GFAP, GJB6, GPX1, HMOX1, HOMER1, HSPA1B, HSPB1, HSPD1, IFNAR1, IL6, IRF1, JUN, NOS1, PIK3R1, PLAT, SLC16A7, TGFB1, TGFB2, TGFBR1, TIMP1, TLR4, VCAM1, VEGFA
Column: fendo-11-585082.nxml--Events
Caption: were indeed regulated 48 h after tMCAO in one of the experimental conditions ( **Table 1**)  Effect of acute and delayed IN PACAP administration after reperfusion (tMCAO protocol) on gene expression measured 48 h after the occlusionExcitotoxicityGJB6GAD1Stress ResponseGPX1NOS1HMOX1JUNHSPA1BHSPB1HSPD1ApoptosisDUSP6BCL10FASCASP9GADD45AATF3PIK3R1InflammationIL6IFNAR1IRF1IRF5ACXCR4CXCR1VCAM1TLR4Synaptic/neurogenesis/Angiogenesis/cellular protection and activityBDNFSLC16A7DBIVEGFATGFB2TGFB1TGFBR1GFAPHOMER1TIMP1TPAAQP4ACVR1

Paper: PMC7855853
